Paper: PMC5800414
Gene lists read by software from the paper's tables and supplementary files (Rummagene). Names were converted to human gene symbols, whatever the organism studied; row order is not kept.

Column: v1.xml-Table_2-Composite_Cardiovascular_Disease_Endpoint
Genes (6): ADA CBLIF CIC EDNRA MTX1 UST
